Paper: PMC11928351
Source: Rummagene, which extracts columns of genes from supplementary tables. Genes are given as human symbols even where the study used another organism, and not in the table's order.

Column: 10585_2025_10337_MOESM1_ESM.docx-4-ABCB1
Genes (48): ALDH2 ASCL4 AXL BCORL1 BTG2 CCND3 CDK6 CEP57 CSNK2B CYP19A1 CYSLTR2 DNMT3A EPAS1 ERCC2 EXT1 FANCG FGFR4 FOXR2 GFI1 GRIN2A HDAC9 IDH2 IKZF1 KDM4C LYN MDM2 MLH3 MTOR NBN NOTCH3 NUTM1 PBRM1 PIK3C3 PMS2 PRDM1 PRSS3 RAC1 RARG RNF43 SDHA SLC34A2 SMARCD2 SRSF2 TCF12 TMPRSS2 TPMT VEGFA ZIC1

Column: 10585_2025_10337_MOESM1_ESM.docx-4-ABCC2
Genes (49): ALK ASXL1 B2M BCR BTK CCNE1 CDK8 CHD4 CTCF CYP2A13 DAXX DOT1L EPCAM ERCC3 EXT2 FANCI FH FRG1 GFI1B GRM3 HGF IFNA6 IL7R KDM5A KMT2B LZTR1 MDM4 MLLT1 MUTYH NCOR1 NPM1 OLIG2 PDCD1 PIK3CA POLD1 PRDM6 PTCH1 RAC3 RASGEF1A ROS1 SDHB SLC3A2 SMO SRY TCF4 TNFAIP3 TSC1 VHL ZMYM3

Column: 10585_2025_10337_MOESM1_ESM.docx-4-ACVR1
Genes (49): AMER1 ATF1 BAD BIRC3 BUB1B CD274 CDKN1A CHD7 CTDNEP1 CYP2A6 DDR2 DPYD EPHA2 ERCC4 EZH2 FANCL FLCN FUBP1 GLI1 GRM8 H3C2 IFNB1 INPP4B KDM6A KMT2C MAP2K1 MECOM MLLT3 MYB NCOR2 NQO1 OTX2 PDCD1LG2 PIK3CD POLD3 PREX2 PTCH2 RAD50 RB1 RPTOR SDHC SMAD2 SNCAIP STAG2 TEK TNFRSF11A TSC2 WAS ZNF217

Column: 10585_2025_10337_MOESM1_ESM.docx-4-ADGRB3
Genes (45): APC ATIC BAK1 CASP8 CD74 CDKN1B CHD8 CTLA4 CYP2A7 DDX31 EPHA3 ERCC5 EZR FANCM GABRG1 GLI2 GSE1 H3C3 IFNE IRF2 KMT2C MAP2K2 MED12 MN1 MYBL1 NF1 NRAS PAK3 PDE11A PIK3R1 POLE PRF1 PTEN RAD51 RECQL4 RRAS2 SDHD SMAD3 SOCS1 STAT3 TEKT4 TNFRSF14 TSHR WRN ZNF703

Column: 10585_2025_10337_MOESM1_ESM.docx-4-ADH1B
Genes (46): AR ATM BAP1 BMPR1A CBL CDA CDKN1C CHEK1 CTNNB1 DDX3X DUSP2 EPHA5 ESR1 FAM131B FAT1 FLT3 GATA1 GNA11 GSTM1 HLA-A IFNG JAK1 KEAP1 KMT2D MAP2K4 MEF2B MPL MYC NF2 NRG1 PALB2 PDGFRA PIK3R2 POLH PRKACA PTK2 RAD51B RELA RRM1 SEPTIN9 SMAD4 SOS1 STK11 TNFRSF19 TTF1 WT1

Column: 10585_2025_10337_MOESM1_ESM.docx-4-AFDN
Genes (46): ARAF ATR BARD1 BRAF CBLB CDC73 CDKN2A CHEK2 CUL3 DENND1A EGFR ETV1 FANCA FBXW7 FLT4 GATA2 GNAQ GSTM4 HNF1A IFNGR1 JAK2 KIAA1549 KRAS MAP3K1 MEN1 MRE11 MYCL NFE2L2 NSD1 PALLD PDGFRB PKHD1 POT1 PRKAR1A PTPN11 RAD51C RELN RTEL1 SETBP1 SMAD7 SOX2 STMN1 TERT TNFSF11 TUBB3 XPA

Column: 10585_2025_10337_MOESM1_ESM.docx-4-AIP
Genes (46): ARID1A ATRX BAX BRCA1 CDH1 CDKN2B CIC CUX1 DHFR EIF1AX ERBB3 ETV4 FANCC FGF19 FOXA1 GATA3 GNAS GSTP1 HNF1B IFNGR2 JAK3 KIF1B LDB1 MAP3K4 MET MSH2 MYCN NFKBIA NTHL1 PARP1 PDK1 PLAG1 PPARD PRKCI PTPN13 RAD51D RET RUNX1 SETD2 SMARCA2 SPOP SUFU TET2 TOP1 TYMS XPC

Column: 10585_2025_10337_MOESM1_ESM.docx-4-AKT1
Genes (46): ARID1B AURKA BCL2 BRCA2 CDK10 CREBBP CXCR4 CYP2D6 DICER1 EML4 ERBB4 ETV5 FANCD2 FGFR1 FOXL2 GATA4 GPS2 GSTT1 HOXB13 IGF1R JARID2 KIT LHCGR MAX MGMT MSH6 MYD88 NKX2-1 NTRK1 PARP2 PGR PLCB4 PPM1D PRKDC PTPRD RAD54L RHBDF2 RUNX1T1 SF3B1 SMARCA4 SPRED1 TACC3 TGFBR2 TOP2A U2AF1 XRCC1

Column: 10585_2025_10337_MOESM1_ESM.docx-4-AKT2
Genes (47): ARID2 AURKB BCL2L11 BRD4 CCND1 CDK12 CDKN2C CRKL CXXC5 DKK1 EMSY ERBIN ETV6 FANCE FGFR2 FOXO1 GATA6 GREB1 H3-3A HRAS IGF2 JUN KITLG LMO1 MC1R MITF MTAP MYH9 NOTCH1 NTRK2 PATZ1 PHLDB1 PLK1 PPP2R1A PRKN PTPRZ1 RAF1 RHOA SBDS SGK1 SMARCB1 SPRY4 TAP1 THADA TP53 UGT1A1 XRCC2

Column: 10585_2025_10337_MOESM1_ESM.docx-4-AKT3
Genes (48): ARID5B AXIN2 BCOR BRIP1 CCND2 CDK4 CEBPA CSF1R CYLD CYP3A5 DLL3 EP300 ERCC1 EWSR1 FANCF FGFR3 FOXP1 GFAP GREM1 HDAC2 IDH1 IKBKE KBTBD4 KLLN LRP1B MCL1 MLH1 MTHFR NAT1 NOTCH2 NTRK3 PAX5 PHOX2B PMS1 PPP2R2A PRSS1 QKI RARA RICTOR SDC4 SKP2 SMARCC2 SRC TAP2 TMEM127 TP63 VAMP2 YAP1
